Source: Rummagene, which extracts columns of genes from supplementary tables. Genes are given as human symbols even where the study used another organism, and not in the table's order.

Genes (108): A2M ACTB ACTN1 ADIPOQ AGT AMBP APCS APOA1 APOA2 APOA4 APOB APOC1 APOC3 APOC4 APOD APOE APOF APOL1 APOM C1QA C1QB C1QC C1R C1S C3 C4A C4B C4BPA C4BPB C5 C6 C8B C8G CD5L CFB CFH CFI CFP CLU COLEC10 CP CPN2 ECM1 F13A1 F13B F2 F8 FBLN1 FCGBP FCN2 FCN3 FERMT3 FGA FGB FGG FLNA FN1 GAPDH GSN HBB HP HPR HPX HRG ITGA2B ITGB3 ITIH1 ITIH2 ITIH4 KNG1 LBP LGALS3BP LPA MASP1 MASP2 MBL2 MYH9 MYL6 ORM2 P4HB PCYOX1 PF4 PFN1 PIGR PLA2G7 PLG PON1 PPBP PPIA PROS1 PZP SERPINA1 SERPINA3 SERPINF2 SERPING1 SSC5D TAGLN2 TF THBS4 TLN1 TNC TPM4 TTR TUBA4A VCL VTN VWF YWHAZ
Column: CTM2-14-e1525-s001.xlsx-pre-control-Gene_names; CTM2-14-e1525-s001.xlsx-early-control-Gene_names; CTM2-14-e1525-s001.xlsx-early-pre-Gene_names
Caption: Supporting Information  Click here for additional data file

Genes (24): AGT AMBP APOB APOD APOF APOM C1R C3 C4B C4BPA C4BPB CPN2 F2 FGA FGB HRG ITIH1 ITIH2 ITIH4 LGALS3BP MBL2 PIGR PZP SERPINA1
Column: CTM2-14-e1525-s001.xlsx-pre-control-Gene_name_edit
Caption: Supporting Information  Click here for additional data file

Genes (20): AGT APOB APOD APOL1 APOM C1QA C3 C4BPB FGA FLNA HBB HP HPR HRG ITIH2 LGALS3BP P4HB PZP SERPINA1 SSC5D
Column: CTM2-14-e1525-s001.xlsx-early-pre-Gene_name_edit
Caption: Supporting Information  Click here for additional data file

Genes (704): A1BG A2M ABRACL ACAN ACTB ACTG1 ACTN1 ACTN4 ACTR1A ACTR2 ACTR3 ADA2 ADAM10 ADAMTSL2 ADIPOQ ADK ADSS2 AEBP1 AFM AGRN AGT AHSG AK2 ALDOA ALDOC ALOX12 AMBP ANGPTL6 ANGPTL7 ANPEP ANXA11 ANXA4 ANXA5 ANXA7 APCS APLP1 APLP2 APOA1 APOA2 APOA4 APOA5 APOB APOC1 APOC3 APOC4 APOD APOE APOF APOH APOL1 APOM APP APRT AQP1 ARG1 ARHGDIA ARHGDIB ARL6IP5 ARPC1B ARPC2 ARPC3 ARPC5 ARRB1 ASPH ASTN1 ATP1A1 ATP2A3 ATP5F1A ATP5F1B ATP6AP1 ATP6AP2 ATRN AXL AZGP1 B2M B4GALT1 B4GAT1 BCAN BCAS1 BCHE BGN BIN2 BLMH BRINP1 BTD C16orf89 C1QA C1QB C1QC C1QTNF1 C1QTNF5 C1R C1S C2 C2CD3 C3 C4A C4B C4BPA C4BPB C5 C6 C7 C8A C8B C8G C9 CA11 CA2 CACNA2D1 CADM3 CALML3 CALML5 CALR CAMK2A CAMK2D CAMP CANX CAP1 CAPN1 CAPZA1 CAPZB CASP14 CAT CAVIN2 CBLN1 CBLN3 CCDC18 CCDC78 CCT2 CCT5 CCT7 CCT8 CD109 CD14 CD163 CD226 CD36 CD59 CD5L CD81 CD9 CDC37 CDC42 CDH13 CDSN CELSR1 CEMIP CENPF CETP CFB CFH CFHR1 CFHR2 CFHR3 CFI CFL1 CFP CHAD CHGA CHGB CHI3L1 CHL1 CHMP4A CHRD CHRDL1 CLEC11A CLEC3B CLIC1 CLIC4 CLSTN1 CLSTN2 CLTC CLU CNDP1 CNTN1 CNTN2 CNTN3 CNTN4 CNTNAP2 CNTNAP4 COCH COL12A1 COL14A1 COL18A1 COL1A1 COL1A2 COL28A1 COL3A1 COL4A1 COL4A2 COL5A1 COL6A1 COL6A2 COL6A3 COLEC10 COLEC11 COMP CORO1A CORO1B CORO1C COTL1 CP CPB2 CPE CPN1 CPN2 CRP CRTAC1 CSMD2 CSPG4 CSRP1 CST3 CSTA CTHRC1 CTSB CTSD CTTN CUTA DAG1 DBNL DCC DCD DCN DHPS DKK3 DMBT1 DMD DNAH2 DNM1L DPP7 DSC1 DSG1 DSP EARS2 ECM1 ECM2 EDIL3 EEF1B2 EEF1G EFEMP1 EFEMP2 EGFLAM EHD1 EHD3 ELN EMILIN1 EMILIN2 ENO1 ENO2 ENPP2 EPHA4 EXT1 EXT2 EXTL2 F11 F11R F12 F13A1 F13B F2 F5 F8 F9 FABP5 FAH FAM3C FAT2 FBLN1 FBLN2 FBLN5 FBN1 FCER1G FCGBP FCN1 FCN2 FCN3 FERMT3 FGA FGB FGG FGL1 FHL1 FLNA FMOD FN1 FOLR1 FREM2 FRZB FSTL1 FSTL4 FTL GANAB GAPDH GAS6 GBP1 GC GDA GDI1 GDI2 GLO1 GM2A GMPR2 GMPS GNAI2 GNAQ GNAZ GNB1 GNB2 GNPTG GP1BA GP1BB GP5 GP9 GPC1 GPC4 GPI GPM6A GPX3 GRB2 GSDMA GSN GSTO1 GSTP1 H1-5 H3C15 H4C1 HABP2 HBB HECTD4 HK1 HLA-A HLA-B HLA-C HMCN1 HP HPR HPRT1 HPX HRG HSP90AA1 HSP90B1 HSPA5 HSPA8 HSPA9 HSPG2 HTRA1 ICAM2 ICAM5 IDI1 IGF2 IGF2R IGFALS IGFBP2 IGFBP6 IGFBP7 IGLL1 IGSF8 ILK IMPA1 INF2 IQGAP2 IQUB ITGA2 ITGA2B ITGA6 ITGB1 ITGB3 ITGBL1 ITIH1 ITIH2 ITIH3 ITIH4 ITIH5 JUP KCTD12 KIF2A KLK6 KLKB1 KNG1 KPRP L1CAM LAMA1 LAMA2 LAMA4 LAMA5 LAMB1 LAMB2 LAMC1 LAMC3 LBP LCAT LDHA LDHB LDLR LGALS3BP LGALSL LIMS1 LINGO1 LMAN1 LPA LRG1 LRP1 LRP1B LRP8 LRRC15 LRRC4B LSAMP LTBP1 LTBP2 LTBP3 LTBP4 LTF LUM LY6G6F LYN LYNX1 LYZ MAMDC2 MAN2A2 MAN2B1 MAPRE2 MARCO MASP1 MASP2 MATN2 MBL2 MCAM MDGA1 MDGA2 MDH2 MDK MEGF10 MEGF8 METRNL MFAP4 MFGE8 MIF MMP2 MMRN1 MRC1 MSN MST1 MSTN MTPN MYH14 MYH2 MYH9 MYL6 MYL9 MYLK MYOC NAP1L1 NBN NCAM1 NCAM2 NCAN NEGR1 NELL2 NEO1 NFASC NICOL1 NID1 NID2 NIN NOTCH3 NPC2 NPTX1 NPTX2 NPTXR NRCAM NRP1 NRP2 NRXN1 NRXN2 NRXN3 NTM NUCB1 NUP133 OAF OGN OIT3 OLFM1 OLFM2 OLFML1 OLFML2B OLFML3 OMD OMG ORM1 ORM2 P4HB PAICS PAM PAMR1 PAPLN PARK7 PARVB PCDHGC5 PCOLCE PCSK1N PCYOX1 PDGFD PDIA3 PDLIM1 PEBP1 PEBP4 PECAM1 PF4 PFAS PFKP PFN1 PGD PGK1 PGLYRP2 PIGR PIP4K2A PKM PKP1 PLA2G7 PLEK PLG PLOD1 PLOD3 PLTP PLXDC2 PLXNB2 PNP PODXL2 POMGNT1 PON1 POTEE POTEF PPBP PPIA PPIB PRDX1 PRDX5 PRDX6 PRELP PRG2 PRG4 PRKAR1A PRNP PROS1 PSAP PSMA2 PSMA4 PSMB1 PSMB5 PTGDS PTN PTPN6 PTPRD PTPRF PTPRJ PTPRS PTPRZ1 PYGB PZP QSOX1 QSOX2 RAB1A RAB27B RAB7A RAB8A RARRES2 RASA3 RBP3 RBP4 RDH11 RELN REXO2 RNASE1 ROBO1 ROBO2 RSU1 RTN4R RUFY3 S100A11 S100A7 S100A8 S100A9 SAA1 SBSN SBSPON SCG3 SCLT1 SCUBE1 SDCBP SELENOP SELL SEMA3B SEMA4B SEMA7A SERPINA1 SERPINA10 SERPINA3 SERPINA4 SERPINB1 SERPINB12 SERPINB6 SERPINC1 SERPIND1 SERPINE2 SERPINF1 SERPINF2 SERPING1 SEZ6 SEZ6L SH3BGRL SHISA5 SIGLEC16 SLC39A12 SLC4A1 SLC5A5 SNED1 SOD1 SOD3 SORCS1 SORCS3 SORL1 SPARC SPARCL1 SPIDR SPOCK1 SPOCK2 SPOCK3 SPON1 SPP1 SRC SRGN SRI SRPX SSC5D STAB1 STK31 STOM STX11 STXBP2 SVEP1 SYCP1 TAGLN2 TBXAS1 TENM1 TENM2 TF TFPI TFRC TGFB1 TGFBI TGM3 THBS2 THBS4 THSD4 THSD7A THY1 TIMP1 TIMP2 TINAGL1 TLN1 TMEM109 TMEM132A TMSB4X TNC TNR TNXB TPI1 TPM1 TPM4 TSPAN9 TTC23L TTN TTR TUBA1B TUBA4A TUBB1 TWF2 TXN UBA1 UBASH3B UGGT1 VASN VCAN VCL VCP VGF VIM VNN1 VPS13D VSIG4 VSTM2A VTN VWF WDR1 WFIKKN2 XYLT1 YWHAB YWHAE YWHAG YWHAH YWHAQ YWHAZ ZYX
Column: CTM2-14-e1525-s004.xlsx-protein_LFQ_edit_for_eval-Gene_names
Caption: Supporting Information  Click here for additional data file

Paper: PMC10775183
